Paper: PMC8187820
Gene lists read by software from the paper's tables and supplementary files (Rummagene). Names were converted to human gene symbols, whatever the organism studied; row order is not kept.

Column: main.nxml--Target_gene
Caption: differentially expressed genes in the different parts of the small intestines are presented in **Table 7**  Differential expression of nutrient transporters, immunological markers and intestinal integrity markers in the small intestine of chickens supplemented with 300 ppm laminarin (Least-square mean values ± standard errors)Target geneSLC15A1/PepT1IL17ATLR2CLDN1
Genes (19): SLC1A4, AMY2A, IL6, CXCL8, MUC2, IL10, IFNG, IL17A, LITAF, CLDN1, TLR4, TLR2, GAPDH, FABP2, TNFRSF1A, OCLN, TGFB1, PPIA, ACTB

Column: mmc1.docx-6-Target_gene
Genes (16): OCLN, IL6, AMY2A, TNFRSF1A, CXCL8, IL17A, LITAF, IL10, TGFB1, TLR2, FABP2, SLC1A4, CLDN1, IFNG, TLR4, MUC2
